Paper: PMC12838008
Source: Rummagene, which extracts columns of genes from supplementary tables. Genes are given as human symbols even where the study used another organism, and not in the table's order.

Column: 12985_2025_Article_3030.nxml-Table_1-Gene
Genes (8): CDKN1A, TNFSF10, MX1, TGFBI, ISG15, STAT1, OAS1, BCL2
